Source: Rummagene, which extracts columns of genes from supplementary tables. Genes are given as human symbols even where the study used another organism, and not in the table's order.

Genes (126): NRG1 CCL5 PLAUR EPSTI1 GEM PLAU PMAIP1 OVOL1 CD83 CREB5 CXCL10 MAFF DUSP6 EGR1 ICAM1 CEACAM1 LCAT CSRNP1 IL6 CBARP CXCL11 NR4A1 HES1 PRICKLE1 CMPK2 CCN1 IFI44L FOS TNFAIP3 EGR2 SEMA7A NR1D1 PLA2G4C IFIT1 BACH2 PLAT SGSM1 OAS1 DDIT3 RSAD2 UAP1L1 GRIP2 PGF THEMIS2 DMBT1 DDR2 SULT1A4 CPEB2 PER1 NID1 APOBEC3A IDO1 C2CD4A GRHL3 KRT17 CDC42EP2 PTGS2 NSG1 TGM1 CCNL1 P2RY6 BHLHE41 IFNL2 TAGAP SOCS3 IL32 IFIT2 RASD1 KMO EREG OAS3 HERC5 C2CD4B DUSP2 DUSP5 LATS2 FBN1 JUN IKZF3 WFIKKN1 ACHE MX2 H4C8 TNFSF13B LIPG CSF1 RGS1 GDF15 FOSB RELB HIVEP2 IFNB1 HSPA6 IFIT3 KRT6C RIGI BCL2A1 BTBD19 ZBTB10 AMOTL2 ATF3 SPRY4 C11orf96 DUSP8 CXCL2 EDN1 ZBP1 KRT6A CCDC68 GADD45B AIM2 MYRFL ISG15 EGR3 NR4A3 IFNL1 MYO16 ANKRD33B OASL FOSL1 IFITM1 SOCS1 TUBB3 CXCL8 THBS1 MERTK
Column: mmc2.xlsx-48h-ensembl_gene_id; mmc2.xlsx-48h-hgnc_symbol

Genes (1142): BATF DUOXA2 GADD45B HPSE CCN1 PLSCR1 ALOX15 HIVEP2 MUC2 SLC13A5 PRDM1 UAP1L1 IGSF10 SPTBN5 CKAP4 ENDOD1 RSAD2 FAM228B SLC7A5 RMI2 S100A10 TSPAN11 FAXDC2 IFITM1 PARP9 AOX1 HES5 GSTA3 ACTG1 GPR146 KRT24 IRF7 SLC25A28 LAMA3 KLF4 CISH USP18 LY6D ZNFX1 ITGA5 DDIT3 STAT1 TYMP SERPINA3 HTR3A CELSR3 NETO2 EREG SBSN USH1G CSPG4 DDIAS ANKRD23 LY6E SLC13A4 RGS9BP AREG LZTS1 DUSP6 CPA4 JUN CHST2 RNF224 CMPK2 COL21A1 CDK6 PGBD5 SLC16A4 IQGAP3 CAVIN1 USP36 HIVEP1 IL2RG FAM237B HERC5 ANKLE2 SLURP2 MEP1A KIFC1 SLC16A12 NCF4 RPL22L1 C16orf89 ST3GAL6 CLEC2B RFLNB SCUBE1 HBEGF SLC30A4 TRIB3 CROCC KCNJ12 GRM5 EPC1 MAFF FANCA DOC2B CIMIP2B HESX1 CGAS PIK3AP1 TGM1 IRS2 APOL4 PLA2G3 STAG3 REEP1 RND1 MCTP1 COXFA4L3 CDC42EP1 LTBP2 IL23A COL1A1 PML IFIH1 FLACC1 TFF3 KRT23 FXYD1 GJB2 TEX22 SLC5A5 SLC16A11 EFNB1 S100A14 PRRT1B ITGA6 ARHGAP28 PAX8 ELOVL7 MCUB SAMD9 TRIM73 UPK3BL2 ARHGEF10 PLCB2 RARRES1 PTGS2 TNFRSF6B FST SERPINB7 CRYBG2 ZNF367 TENT5A CFAP276 RAD51AP1 TMEM92 DKK1 SEMA7A PDPN APOE LIF IL36A THSD1 IVL FYB2 TRIM69 BCL2L15 CRABP2 ZNF699 RAB8B DUSP2 FABP5 PHACTR3 SLC19A2 RSPH14 BMP1 THSD7A RHBDF2 GPSM1 IGFL1 CAPS DSC2 KRT17 SLC38A5 MYCBPAP GPR68 ORC1 CA12 ZC3H12B NDC80 NFKBIZ PPP1R18 RTN4R ETV7 VWA3B SELL DTX3L MCM6 NME1-NME2 CCDC33 CEP55 OAS3 IER2 MLKL ISG20 CD55 ERRFI1 OR7C1 FBN1 USH1C CCNE2 FLNA PTPRH IFNL2 KYNU NFKBIA POU3F1 LRRC74B GSDME RTP4 GRAMD2A PARP14 WFDC6 BIRC3 ALPL RAET1L CXCL10 KRT4 MCM10 ZDHHC14 RP1 CUBN ARL5B LHFPL6 NAV2 ADM2 TMEM140 MYRF TAGAP ATP6V1B1 LAMB3 CXCL16 BEST4 FAM221B FLRT2 SOX7 IGFBP6 CRCT1 MX2 FOXE1 FSTL3 ZBTB2 ERAP2 FOXM1 GSTA1 UCN3 C1QTNF5 PIH1D2 DUSP5 SOX9 NFKBIE TYMS PI3 F5 RELT CAV1 CSTA CCNA1 SHFL CXCL3 NCAPG DISP2 GUCY1A1 ZBED2 USP15 UNC13D PPARG RYR3 CCR7 RGPD2 LTBP1 AFAP1 GINS2 SOCS2 TNNT3 F3 PLEKHO2 JAKMIP3 HHLA2 NCBP2L POLR2J2 C6orf141 ZGLP1 NR1D1 TRIM22 TMEM265 LGALS7 SLAMF7 SERPINB5 GJD3 ARSI POU2F2 SRPX2 GRIP2 RCAN1 LATS2 FILIP1L SCEL EGR2 NEGR1 TNFSF14 PIM3 BEND5 TP63 KRT6A GDF15 CAP2 PBK SPINK5 PDZK1IP1 WFIKKN1 ZC3HAV1 ASPG SYNJ1 FMOD CLDN16 ST8SIA5 CXCL6 CSF3 UCN2 ATF3 ODC1 SPRR2F CPM KIAA2012 LGALSL NCAPH AFF2 ALDH3A1 TMEM79 CDC6 AQP5 SHCBP1 GRHL3 SLC22A3 DOC2A RNF32 EXOC6 KLHDC7B FGFR4 HELZ2 KRT7 PDZD7 SKA1 LONRF2 CAV2 ZMYND15 APOBEC3A THBS1 PRKN ACE2 OASL HOGA1 FAM111B FGFBP1 MUC5AC TENM2 NEDD9 CKAP2L TMTC1 HIGD2B CLCA2 HRH1 VSNL1 TK1 EIF4EBP3 GSTA2 CERS3 TNFRSF10A RASD1 SERPINB8 IFIT1 ABCC3 GET1-SH3BGR ITPRIP CDC42EP2 TNFAIP3 SOX4 GEM P2RX6 IFNB1 BCL2L14 C22orf15 TTLL13 CDKN2B TMPRSS11D NR4A1 WAS TNFRSF10B ROR2 RNF213 S100A9 S100A7 DUOX2 SPARC CENPA ANKRD1 IFI44L MEF2C ADAMTS1 SLC2A6 S100A1 N4BP1 AMIGO2 TRIB2 TGM5 ESPL1 PLAUR RGS1 COL4A1 NLRP14 SCD S100A8 EPSTI1 BATF2 MRLN P2RY6 IFI35 SLC15A3 FLT1 TIAM2 MUC5B FTCDNL1 BCL3 RELB ZNF177 ADAMTS9 ARMH4 IL33 TGM2 CYP27A1 GLIPR1 SERPING1 GINS1 SHOC1 ARHGAP25 DCBLD1 ENO3 TAGLN IL1RN DDX60L CFB AMIGO3 DEFB1 ASPHD2 GLRA2 BRCA2 GMNC SP110 RHCG IRS1 LGALS7B IGSF22 NLRP1 HOATZ HSH2D PLAU CNTD1 ELOVL6 PGLYRP3 TIAM1 FGF13 IL18R1 KLF2 STARD5 C1orf87 COL7A1 CYGB AK8 HS3ST6 CCDC81 KIF2C SLC51B BRIP1 TMPRSS11A CIB2 MACC1 TNFRSF12A C17orf67 DUSP8 PGF SPRR1B TPRG1 P3H2 KDR RAB26 RASA4B ERCC6L HTR2B NEXN DDX60 RTKN2 CEACAM6 RGS9 CXCL5 CDK5R1 TLR2 IFNL3 ADM SECTM1 SPHK1 GCNT3 TIMP1 TNIP3 ANO1 HDX CIART CNIH3 BLZF1 CATSPERD TUBB6 STC2 SPATS1 XRN1 TNFSF13B EDN1 RASGRP3 PLEKHB1 SLA2 RASGRP1 KRT6C SLC6A14 FAM241A TMSB10 CDC25B FXYD5 LOXL2 IL19 TREM2 COL17A1 PLA2G4E SLC34A3 ARMH1 DTNA ULBP2 PXDN IKZF1 SLC47A2 RAB44 HHATL SLC3A2 DYNC2H1 MTHFD1L GALNT14 JAG1 TRIM21 TRANK1 PNPT1 RHCE NPM2 IFIT2 THBD IFNGR2 ZNF618 DEFB4A ANLN FRMD3 EXOC3L1 OAS2 TICRR TNNI3 CEMIP HAS3 LYPD3 GDPD3 MCAM ANK1 INCA1 CHST9 ALOX15B HK2 CD83 CLCA4 CDH11 ARAP2 PSMB9 BIRC5 PSG4 IL32 FBXO39 TMPRSS11F APOL2 TAF4B ICOSLG SKA3 SULT1B1 KRT6B OPRL1 DDX39A TUBA4A TENM3 JUNB CD72 RIGI ANKDD1A RRM2 PMAIP1 CHI3L1 PIEZO1 AUNIP LGI3 LANCL3 EDN2 CD68 GBP5 SIAH3 C6 NIPAL1 DSG3 PDCD1LG2 IFIT5 EGR3 AGO2 IL4I1 IKZF3 S100A16 TICAM1 HDAC9 TINAGL1 SPRY4 CES1 RPTN LDLR NPR3 SP6 DDR2 HSD17B13 SLC23A1 PHLPP2 CSRNP1 PZP IGFBP3 MMP28 C1R STARD4 N4BP3 PRSS27 FGD6 THEMIS2 GCH1 NCOA7 PLXDC1 RAP2B GRIN3A NPW CCNL1 KRT16 LAD1 CXCL9 A2ML1 PRSS3 GBP1 BHLHE40 C4A CCDC68 HMGCS1 CD109 ABCB11 MYC MELK NID1 TMEM88 CIMIP6 SPRY1 CXCL8 FLNC NT5C3A MDH1B FOSB MLC1 WARS1 PLA2G4C CYP11A1 CRISP2 CCL22 KCTD16 RAB42 PDLIM2 SH3GL3 DDX21 TLE1 PLEKHG2 FKBP10 RIMS2 FZD9 CA2 CCL15 CMTM3 LRRC51 RIMBP3 ATP10B ACHE H4C8 DUSP7 MPP3 LAMP3 DHX58 SH3TC1 TUBA1C HAP1 PROS1 METTL1 TUBB BDKRB1 PLEKHN1 CFAP299 H2BC15 SLC52A3 RAB3B INHBA PRR11 MYO16 MACROD2 WNT7A KLK12 S1PR3 PPM1J KCNS1 IL11RA NABP1 SMKR1 CCND2 PROCR CPEB2 LRRN2 PLA2G10 IFITM2 NKD1 HERC6 EMP1 TM4SF1 PRKCQ ZWILCH CHD1 IFI16 RIPK2 CBARP CNP SLC19A1 KRT40 HS3ST1 LDHA PVR NCF1 CLSPN RGS2 SCML1 BACH2 AEN CCL2 MYH16 LRRC3 TNFSF15 ISG15 GOLGA7B UBE2L6 MUC21 NELL2 IRAK2 APOL1 BMAL2 CAPN9 CXCL11 GSTM2 MYH3 A1BG IFITM3 GTSE1 SLC35G2 ACADL SOCS3 SPAG8 NPIPA5 MASTL TAP2 SLC39A14 PLEKHA4 APOL6 SH2D1B TUFT1 NEDD4 C2CD4B NSG1 ORC6 CEACAM7 CDHR3 ADH6 MDFI C14orf132 HSD11B1L IFNL1 EMP3 TRIM14 CASP1 IFI44 ANKRD33B KIF14 SERPINA5 KRT13 POU2F3 TFPI2 C4B MAP2 FMN2 HTR3B IFI6 E2F2 ADIRF ITPR2 ACSL1 TJP1 AURKB TRIM5 TIMP2 UPK3BL1 PLAT CDCA7 IRF1 PLK2 TUBB3 FYB1 GPR15LG DUSP10 ZFHX4 HLA-F ANKRD22 KLK13 CAPNS2 CXCL14 RBM20 FGD2 KLF6 TP53TG5 S1PR4 IL18BP SLCO4A1 TNC FRMPD2 PTN SLC16A1 AMT ETV4 PLCXD2 CREB5 CCNA2 CACNB1 S100P ADAM8 CLCF1 ACSS1 MYH7B COL28A1 ITGA1 MAPK15 CLMP NCCRP1 PKMYT1 RBM11 KRT14 ANXA3 CARD10 CDC25A SLC7A11 VSIG10L PITPNM2 HSPA6 KRT78 ZBP1 CDC45 IL15RA IL36G RAB32 GAL3ST4 FJX1 MYEOV CENPS-CORT TUBAL3 KCNK15 S100A2 TMPRSS11B HSPB8 TCF19 FAM186B PER1 IL6 SPNS2 OSMR RND3 NOP2 CD44 TMPRSS11E TMSB4X TCIM IFIT3 ZNF620 TDRD5 CCL20 RAB30 MX1 RGS20 TLR3 PDE11A COL27A1 TPM4 NT5E EPHA2 MAB21L3 UBE2C SLC4A4 MYD88 HLA-G ZNF157 MORN5 HELLS KBTBD8 SERPINE2 TMC7 IL17C MXD1 FOSL1 MYBL2 ASB9 CAMK2N1 CALD1 CYLD STX19 TOR1B SPRR2A TGFB1I1 DCDC2B CEACAM5 EPPIN EXO1 GPRC5A RAPGEF5 IL36RN ADAMTSL4 AIM2 FSCN1 BST2 SLC35F2 EPOP C2CD4A SPRR1A TMCO5A TMEM106A TNS4 MS4A8 USP31 KMO SERPINB9 KRT5 NRGN CCDC3 CLIC3 SAMD4A AP5B1 SPRR2D KLK10 NFKB2 PPFIBP1 HJURP MAP3K8 BCL2A1 STEAP4 C1S XDH SLCO3A1 SMTN XAF1 OAS1 ROS1 CLEC7A RAB27B OXTR TRIM36 PER3 PDK1 SERPINE1 IFI27 IL1A EME1 PHKG1 DYNLT5 PPM1K SERPINB2 SPRR3 CYP26B1 CORO1A STS MT2A DUSP19 IL1B PARP12 SLC39A8 DSCAML1 PLEK2 GNMT CCDC136 DCT TRPV3 HELB NMI GOLT1A DLC1 SERPINB13 FRMD6 FBXW12 NOCT PHLDB2 SNAI2 ASF1B AMOTL2 FN1 ITGB7 COL4A2 METRNL PLXNA2 MMP13 GJA3 LRRC8C LCAT PHLDA1 DIAPH3 DTL HASPIN SPDYA TMEM171 GMPR CEACAM1 AQP7 MYO15A GBP4 STRIP2 CPVL LRRC8A LGALS9 EIF2AK2 IFI30 HES1 KLK8 SPRR2E NLRC5 DKK3 ADAMTSL3 NAMPT CDKL4 IDO1 ZNF385C STMN3 BTG4 KIF18B SERPINB4 TNFAIP2 SPTSSB ERICH5 APOBEC3B FAIM2 C1QTNF1 MALL MYRFL XRCC2 PRICKLE1 DSC3 CCL5 DEPDC1 SLC26A9 ANGPTL4 COL12A1 TAP1 GJB6 DEPDC1B EPPIN-WFDC6 G0S2 C11orf65 NRG1 KIRREL1 E2F3 PKP1 FCN3 STAT2 POU2AF1 BMP2 ZBTB10 ATP10A KCNJ5 PNPLA3 EPS8L3 C1orf141 SOCS1 ABTB2 SEMA3B KLF10 SEC14L3 CXCL2 ICAM1 GALNT5 STK17B GSDMC CD274 UPP1 KIF21B CCND1 GJA1 MB21D2 ARID5A ABHD12B NR4A3 EGR1 PTHLH C11orf96 PHLDA2 AKAP12 OVOL1 NIPAL4 SGO1 APOL3 CCL17 SFN CSF1 RAPGEF3 MTCP1 HAPLN3 SIRPB1 ZNF296 TRIM38 DYNLRB2 PDP1 CHRNA5 HES4 ADGRF4 COL5A3 SAMD9L CNGA3 SPC25 NPAS1 ITGAM FHL2 LIPG VGLL1
Column: mmc2.xlsx-72h-ensembl_gene_id

Genes (1144): SLC7A5 ABHD12B HTR3B MT2A PRRT1B MUC2 KLF6 S100A10 FYB2 DTL MB21D2 SERPINB8 CPM APOL2 TRIM21 OAS2 IVL DSC3 FILIP1L SPRR1A VWA3B TCIM TK1 PI3 CCN1 IL18R1 POU3F1 BATF2 MUC5B ISG15 LIPG PIEZO1 DSG3 TDRD5 RGPD2 ITGA6 MDFI PGF LATS2 TPM4 USH1G S100A14 EDN1 GUCY1A1 HSH2D ZNF385C MYRF PARP9 TP53TG5 INHBA RAB26 GJA3 ZNF177 DTNA FLACC1 RIPK2 IL11RA NID1 MCM6 SOCS2 CIMIP6 ATP10B IFNGR2 ROR2 C2CD4B PER1 CDK6 CGAS MACROD2 SLC25A28 SLA2 TMC7 CUBN SLC16A4 C11orf65 ENDOD1 SPTBN5 IGFL1 TRIM69 SPDYA FAM111B COL17A1 NPAS1 SLC16A12 DEFB1 C4A S100P C14orf132 NLRC5 CHRNA5 ALOX15B LDHA CERS3 STS CASP1 SLURP2 OAS3 ADAM8 FSCN1 HESX1 ZNF699 ABCB11 CEACAM6 TMTC1 ORC1 KIAA2012 CPA4 IFIT1 ACE2 IL33 PDZD7 MYH3 C1S CLMP HSD11B1L NCAPH S100A16 TAP1 RCAN1 CHST9 CSF1 C22orf15 TNS4 FAXDC2 CCND2 ARSI DDX60 DISP2 LGALS9 GSTA3 KIRREL1 RASGRP1 CDC45 APOBEC3A POLR2J2 SPRR3 SERPINE1 SLC3A2 FLNC ZNF618 RP1 ADIRF GSTM2 CDC42EP1 GMPR APOBEC3B TINAGL1 CXCL6 DUOX2 FGF13 GSTA2 GRAMD2A GPR146 ETV7 TRANK1 KLF2 ANKLE2 FYB1 CDC25B EXO1 UCN3 STAG3 KCNJ12 MASTL UPP1 CAV1 SNAI2 DDIAS PARP14 SLC35G2 CLDN16 SCD RELT ADAMTSL4 MELK MEP1A TNFRSF6B ZNF620 KIF2C COL7A1 PGLYRP3 CDK5R1 CSRNP1 RAB42 IFI44 SOX4 FLRT2 TMPRSS11D HBEGF SPAG8 CRABP2 TGM2 LHFPL6 IKZF3 CCNA1 NIPAL1 RGS9 DOC2A TNFAIP3 BMP1 OPRL1 FBXO39 SH3TC1 H2BC15 MAPK15 THBS1 PRSS3 BLZF1 SLC34A3 CSPG4 IFIT3 IRS1 SULT1B1 AIM2 DUSP8 TMEM79 ODC1 LYPD3 RAB8B HJURP IFI44L ANKRD23 HAP1 S100A7 USP31 WARS1 OR7C1 IFNL2 PDE11A F5 PDLIM2 TIAM1 IL23A RHCG DUSP5 SPRR2A PLAU TTLL13 IQGAP3 MTHFD1L HPSE PLCXD2 CD83 IKZF1 CD274 TJP1 GPRC5A GPR68 GDPD3 NR1D1 USP15 CDC6 PTHLH ANKRD22 RASD1 COXFA4L3 IFI6 ICAM1 SLC39A14 XRN1 COL12A1 PIM3 GJA1 GET1-SH3BGR TICRR G0S2 KLF4 DIAPH3 MAP2 TGM5 PITPNM2 DYNLRB2 MAP3K8 CDKN2B SECTM1 TENT5A KDR SERPINB7 PDP1 CXCL11 FLNA GINS2 CFB CEACAM7 C1QTNF1 RHCE TAF4B IFI30 SPINK5 SERPINB13 FHL2 DDIT3 TNIP3 NKD1 SYNJ1 MORN5 PARP12 CSTA UBE2L6 CXCL2 TMPRSS11F RRM2 RAB27B FGD6 APOL1 CPEB2 SLC7A11 ANO1 BMP2 TSPAN11 ADM2 AMIGO2 P2RY6 CDHR3 PGBD5 ANK1 RSPH14 THSD7A KIF21B CAPS KIFC1 EXOC6 TUFT1 CA2 JAG1 CCDC33 PPP1R18 SCML1 PTN ITPR2 ENO3 KRT4 HES4 CIART IFI35 USH1C RGS2 CYP11A1 SBSN TYMS A2ML1 PSMB9 PLXNA2 KCNS1 GOLT1A UBE2C C2CD4A RPTN PHACTR3 MUC21 OSMR NEXN DEPDC1 RPL22L1 SPTSSB ZNF367 ERAP2 CLEC2B SOCS1 HMGCS1 LTBP2 FST BHLHE40 TNFRSF10A SLC13A5 KLK12 MYO16 IRF1 GJB2 HTR2B TAGLN NR4A3 RBM11 PSG4 FN1 HRH1 CCNA2 IL32 NABP1 HHLA2 DDR2 ALDH3A1 IRS2 STMN3 C11orf96 PAX8 SLC5A5 FAM186B ITPRIP DTX3L ADAMTS9 IRF7 CAMK2N1 PHKG1 GJD3 TUBAL3 ACSL1 TPRG1 NPIPA5 TNFRSF10B TLE1 CLCA2 CXCL16 LOXL2 SEC14L3 CCDC136 SH3GL3 EMP3 CHD1 CLCA4 CXCL10 IGSF22 LTBP1 RNF213 TRIM36 ORC6 IL36A C6orf141 KCTD16 CRISP2 PROS1 MYC SLC19A1 DUSP2 FTCDNL1 SOCS3 IFITM3 IL1B CD68 PIH1D2 PRKCQ DEPDC1B PKMYT1 SLC6A14 TNFSF13B KRT6C ATP10A AQP7 ANLN SHOC1 E2F3 CORO1A FOXE1 GMNC IFIT5 FOXM1 NOCT CBARP SLC35F2 CSF3 LDLR CD72 LZTS1 CCL2 CAP2 EPS8L3 ATP6V1B1 PIK3AP1 ANKRD1 XRCC2 CNP IER2 IFNB1 STC2 ARMH1 DYNC2H1 NFKB2 ESPL1 SKA3 APOL6 NT5C3A EPOP PKP1 RAB44 ST8SIA5 PRDM1 NMI TMEM92 UPK3BL2 FRMD6 FOSB KMO NEDD9 STAT1 TMEM171 HOGA1 WFDC6 CISH TNFSF15 C16orf89 CELSR3 LRRN2 TENM3 PDK1 NAV2 ZBTB2 PLK2 TEX22 GOLGA7B INCA1 GADD45B RAB3B BRIP1 ACHE HSPA6 KRT40 NDC80 P3H2 PLA2G3 APOE HIGD2B KRT16 COL21A1 TNFAIP2 NCCRP1 SERPINB2 SERPINB9 PNPT1 DKK1 MYO15A CAV2 GRIP2 ZGLP1 TIMP2 DCDC2B TRIM14 PLEKHA4 GEM BATF CMPK2 MYBL2 DUSP7 SPARC KRT7 CYGB STAT2 FABP5 HOATZ RAP2B KRT6B BCL3 PTPRH AMOTL2 CYP27A1 FOSL1 LGALSL GALNT5 EME1 IGFBP3 HDAC9 MX1 CES1 TGFB1I1 JUN ARMH4 F3 CLEC7A GBP5 TM4SF1 ANXA3 MMP13 MCUB RNF224 KBTBD8 CYLD PLCB2 MTCP1 RELB PLA2G4E C1orf141 FZD9 CXCL8 ZNFX1 NT5E SPRR2D OVOL1 PLEKHB1 TMEM140 NCF1 MLC1 NFKBIE SAMD9 S1PR3 FXYD5 ARHGEF10 MX2 H4C8 GLRA2 MEF2C SLC39A8 CNIH3 BTG4 PTGS2 CHI3L1 C1orf87 IFITM2 ATF3 IFNL3 COL28A1 ZC3HAV1 BIRC5 TFPI2 FGD2 CRCT1 TLR3 HHATL GSDME AGO2 NCAPG SLC4A4 CLCF1 HLA-F ISG20 FGFBP1 ETV4 TUBB ROPN1L TMEM106A GDF15 SLC26A9 SLC52A3 C4B HIVEP1 REEP1 KLF10 PML TRIM38 S100A2 PHLDA1 PLEKHN1 MRLN LAMB3 FMN2 WNT7A RASA4B CEMIP ITGB7 IFIH1 CXCL14 ITGAM POU2F2 HES1 EDN2 SLC2A6 CATSPERD TMEM265 CXCL9 CD109 LAMA3 GRIN3A NRGN RARRES1 THSD1 ZDHHC14 GLIPR1 TREM2 PPARG DDX60L ERICH5 EGR3 LRRC8A CREB5 CEACAM1 PHLPP2 RGS20 ANGPTL4 RAPGEF5 PDPN HERC6 ABTB2 PVR IL1RN IL15RA ZBTB10 ARHGAP28 SCEL C1QTNF5 CCL17 SLC30A4 NR4A1 TRPV3 SPRY4 FJX1 ITGA1 USP36 NLRP1 BDKRB1 ARL5B AK8 PRR11 ZFHX4 PLEKHO2 HSD17B13 SLC38A5 SPRR1B GBP4 FBN1 METTL1 FBXW12 STX19 EIF4EBP3 PDZK1IP1 RIMBP3 MMP28 BMAL2 AOX1 LCAT MYH7B ZNF157 BORCS8-MEF2B SPNS2 CCR7 CXCL3 LAD1 SLC16A1 MPP3 NEDD4 PPM1J SFN ELOVL6 ARID5A S100A1 ANKDD1A PLAT NPM2 LY6E SLC15A3 TRIB3 TMEM88 NEGR1 SLC47A2 EPPIN HASPIN HAPLN3 IL36RN FRMPD2 CCL5 LANCL3 ACSS1 DYNLT5 LRRC74B ASB9 MAB21L3 FKBP10 RBM20 AFAP1 ASPHD2 HS3ST1 NOP2 GALNT14 IL4I1 PDCD1LG2 AP5B1 FAM237B ARAP2 CALD1 TMCO5A RIMS2 THEMIS2 STARD4 PPFIBP1 PROCR SLC51B LRTOMT TUBB6 TRIM5 TOR1B EMP1 SERPINA3 TRIM73 KYNU EREG VSIG10L BEND5 OAS1 NETO2 NPW HES5 BRCA2 HELZ2 TCF19 TNC TNFSF14 CCDC81 SAMD9L NELL2 A1BG THBD ST3GAL6 MALL FRMD3 AQP5 CEACAM5 BCL2A1 TNFRSF12A GPR15LG LAMP3 SP110 CD44 ERCC6L KLK13 ERRFI1 PLXDC1 ACADL GSTA1 PLSCR1 FAM221B FMOD KCNJ5 TMSB10 GBP1 SEMA7A IL18BP MYCBPAP MAFF AMIGO3 CD55 TYMP PLEKHG2 MYRFL FXYD1 TIMP1 TIAM2 CAPN9 SLC19A2 KRT78 TMPRSS11A XAF1 CAVIN1 RASGRP3 KRT5 WAS MACC1 POU2F3 EXOC3L1 TMSB4X CACNB1 RGS9BP TUBA1C CARD10 CA12 VGLL1 RGS1 GRM5 KRT6A SIRPB1 PZP KLHDC7B IFIT2 PER3 IGSF10 ZMYND15 CDCA7 TRIM22 KRT23 SP6 ABCC3 COL5A3 SOX7 ADGRF4 HS3ST6 SPRY1 DHX58 KRT14 OASL EPPIN-WFDC6 TICAM1 HAS3 CDH11 SAMD4A RFLNB LRRC3 STARD5 AURKB ADAMTS1 DSC2 SLCO4A1 SOX9 DOC2B GCNT3 STRIP2 NLRP14 AKAP12 GPSM1 DUSP6 UCN2 RIGI PHLDA2 SMTN SLC23A1 P2RX6 JAKMIP3 IL36G IL19 EIF2AK2 PMAIP1 EPC1 SERPINB5 RND1 KRT17 UAP1L1 CENPA TLR2 NCBP2L AMT ADM CKAP2L NAMPT GAL3ST4 ZWILCH RTP4 DDX39A EGR1 BCL2L14 SCUBE1 ARHGAP25 KLK8 SIAH3 PBK CROCC PLAUR COL1A1 OXTR JUNB POU2AF1 APOL4 HELLS TRIB2 PNPLA3 KRT13 SERPINB4 MUC5AC MXD1 HERC5 C1R IL17C CFAP276 PRKN LGALS7B NCF4 TUBA4A ADH6 IFNL1 SPRR2F SERPINE2 UPK3BL1 RAB30 HLA-G ALPL SLCO3A1 SKA1 CRYBG2 FLT1 CDC25A TMPRSS11B SLAMF7 COL27A1 SLC13A4 NME1-NME2 S1PR4 CCDC68 CHST2 CPVL EPSTI1 RAPGEF3 PPM1K IDO1 METRNL SMKR1 PXDN TUBB3 CCNL1 EPHA2 KLK10 CENPS-CORT LIF MDH1B CKAP4 ULBP2 CDKL4 S100A8 SPC25 HIVEP2 NSG1 CCL22 RAD51AP1 CCDC3 DLC1 ASF1B SPHK1 USP18 XDH FCN3 TENM2 FAM228B WFIKKN1 IFI16 NFKBIZ C17orf67 ZC3H12B ELOVL7 E2F2 FGFR4 SLC22A3 ZBP1 NIPAL4 DCBLD1 ADAMTSL3 LY6D APOL3 PRICKLE1 IL2RG SHCBP1 RTKN2 FAIM2 STK17B N4BP1 ANKRD33B LGI3 TNNT3 C6 VSNL1 IRAK2 RSAD2 HSPB8 NCOA7 MYD88 ITGA5 EFNB1 IFITM1 N4BP3 BEST4 DUOXA2 GRHL3 GINS1 TAP2 SHFL CFAP299 LONRF2 BIRC3 CLIC3 CNGA3 LGALS7 NPR3 COL4A2 SGO1 GTSE1 ZBED2 ALOX15 DDX21 CNTD1 MCAM CXCL5 ICOSLG GCH1 CEP55 CYP26B1 CAPNS2 CCNE2 CCND1 TGM1 CIB2 HK2 PRSS27 RNF32 IL1A TP63 AFF2 UNC13D PLEK2 AREG RTN4R CMTM3 TFF3 LRRC8C RHBDF2 MYH16 MCTP1 MS4A8 FSTL3 RAET1L IL6 PLA2G4C NRG1 DCT DUSP19 KIF18B TAGAP HELB RMI2 GNMT HTR3A S100A9 TMPRSS11E FANCA RYR3 STEAP4 BST2 CIMIP2B SERPINA5 ROS1 ASPG DEFB4A GSDMC KRT24 AEN SERPING1 SEMA3B IFI27 COL4A1 GJB6 CCL15 SPRR2E FAM241A KCNK15 MYEOV ACTG1 SRPX2 PLA2G10 SELL DKK3 BCL2L15 CDC42EP2 PHLDB2 ZNF296 KIF14 EGR2 RAB32 MLKL AUNIP SPATS1 RND3 HDX CCL20 DSCAML1 CLSPN SH2D1B IGFBP6 MCM10 DUSP10 TNNI3 NFKBIA BACH2 SLC16A11
Column: mmc2.xlsx-72h-hgnc_symbol

Genes (20): IL1A CSRNP1 KRT14 ZBP1 GRHL3 ANKRD1 ANKRD33B S1PR3 FST C11orf96 LOC102723553 C1QTNF1 SOCS1 SYCP2 TENM2 THSD1 IFNL2 CBARP CXCL10 ELOVL6
Column: mmc3.xlsx-48h-ensembl_gene_id

Genes (19): KRT14 SOCS1 ZBP1 CXCL10 IL1A FST GRHL3 CBARP IFNL2 ANKRD1 SYCP2 THSD1 CSRNP1 C1QTNF1 S1PR3 ELOVL6 C11orf96 ANKRD33B TENM2
Column: mmc3.xlsx-48h-hgnc_symbol

Genes (127): KRT14 BIRC5 PTPRH IL1RN IL36G CLDN22 ISG20 GBP4 THSD1 ATP6V1B1 LRRN2 RRM2 BRIP1 CDC45 TICRR S100A2 SKA1 CDKN3 IFI44L C11orf96 IFITM1 TNFSF13B OAS3 STAT1 CMPK2 IFI44 CXCL9 MCM6 PRC1 CEACAM1 ESCO2 SOCS1 DDX60L HJURP ASPM IFIT1 BATF2 CLSPN GBP5 CXCL10 CXCL11 IQGAP3 HSH2D PRR11 OAS1 MYBL2 CD68 NUSAP1 HERC6 IL1A TAGAP SAMD9 ISG15 SP110 KRT6A CCNA2 RIGI PGBD5 SAMD9L HELZ2 DLGAP5 IRF7 ZBP1 NCAPG TGM1 PDE11A UBE2C RSAD2 DEPDC1B FAM111B TTK HMMR DPYSL4 CENPE AURKB LGALS7 TPX2 CEP55 GMPR IFI6 OAS2 TMEM213 AIM2 EPSTI1 PLA2G4E MX2 PBK OASL IFIT3 CCDC68 SERPINB4 IFIH1 SLC15A3 RAD51 CDC6 CD274 USP18 OVOL1 SLC25A28 ORC1 CDH13 IL18BP MLKL MYEOV BCL2A1 UPP1 ZNF367 APOBEC3A ETV7 KIF15 HERC5 MKI67 THEMIS2 TOP2A FOXM1 IDO1 NDC80 E2F2 KIF2C MX1 IFI35 IFIT2 BCL2L15 DIAPH3 DDX60 CLCA4 NT5C3A
Column: mmc3.xlsx-72h-ensembl_gene_id; mmc3.xlsx-72h-hgnc_symbol

Genes (76): MMP13 CXCL2 CCL5 LCAT C2CD4B INHBA KMO C2CD4A OAS3 CXCL3 RMI2 GLIPR1 PER1 MMP1 JUN OVOL1 RSAD2 MX2 RASD1 DDX60L IL1A ISG15 ISG20 FGF14 CCDC68 SHISAL1 PLA2G4C TAGAP IRAK2 EGR3 PTGS2 CXCL10 HSPA6 PDGFB HERC5 ZBP1 CMPK2 IFIH1 EDN1 THEMIS2 SOCS1 CSF1 OAS1 RGS1 FOSL1 C1QTNF1 NR1D1 IFIT3 BATF2 CSRNP1 OASL FBN1 SAMD9L MX1 IDO1 ANGPTL4 GADD45B MLKL EGR2 RIGI PMAIP1 AKAP12 TNFSF13B PLAU CXCL8 DUSP5 IFIT1 IFIT2 DDIT3 DUSP8 GBP4 IFNL2 MMP7 NID1 TNFAIP3 PLAUR
Column: mmc4.xlsx-48h-ensembl_gene_id; mmc4.xlsx-48h-hgnc_symbol

Genes (178): FOSL1 AIM2 RTKN2 FAM111B ADAMTSL3 DDX60 SAMD9 IL6 NR4A3 CEACAM1 OASL GBP5 UBE2C HERC5 PHYHIP C17orf67 TRIM5 BRIP1 SELL CA2 OAS2 GINS1 H4C8 BCL2A1 SP110 IL4I1 RASGRP3 IDO1 TAGAP AURKB MCM10 CLSPN ZNF491 IFIT2 SLC35F2 SCN8A RIGI IFITM3 DNA2 MYBL2 EIF2AK2 ANKRD33B LRRC3 HERC6 CD68 SEPTIN1 ZNF367 CXCL9 FRMD3 CEP55 IFI44 FAM178B EDNRA ISG20 C11orf96 GET1-SH3BGR GBP4 ORC1 TNFSF13B IFI44L CXCL11 SLC16A1 GMPR ELOVL7 PLA2G4E PLAU ADAMTS1 IFIT1 PDGFB MLKL SLC6A12 SOCS1 AOX1 CDC6 MX2 HSPA6 SPRY4 DDIT3 FLVCR2 HESX1 CXCL10 NLRC5 THSD7A IFNL3 KRT24 MX1 HDX CD274 STRIP2 RUFY4 TGM1 APOL4 XAF1 PARP9 PER1 FGF1 CMPK2 MAB21L3 GBP1 NCAPG HELZ2 SHCBP1 RPTN BATF2 TRANK1 IFNL2 GRIP2 FMOD CCL22 RTP4 IL18BP ZBP1 OVOL1 CSRNP3 TENT5A RRM2 MKI67 ACHE ETV7 EXOC3L1 E2F2 FGD2 NSG1 CENPE IFI6 CD83 KIF14 SAMD9L PBK APOBEC3A NRG1 LAMP3 RMI2 PLAT GRHL3 RSAD2 KLHDC7B FBXO39 PLA2G4C NT5C3A IFITM2 OAS1 USP18 RGS1 IFI35 EPSTI1 DIAPH3 ADAM19 HSH2D PIK3AP1 LRRN2 IRF7 DDX60L IL1RN CHI3L1 MYEOV OAS3 THEMIS2 STAT1 IFIH1 SUSD3 SLC25A28 SPTBN5 IGFBP6 STARD5 IFNL1 NR1D1 CBARP IFIT3 IFNB1 S1PR3 BST2 ISG15 CLCA4 IFITM1 SLC15A3 SCEL PDCD1LG2
Column: mmc4.xlsx-72h-ensembl_gene_id; mmc4.xlsx-72h-hgnc_symbol

Genes (166): KDELR3 OR2I1 LYNX1 PILRB C3 PDGFD SLC23A1 P3H2 TMEM47 LIF FAM181A MUC5B SRRM3 LYZ CSF1 MAOB GSTA2 CATSPERB CFB SCEL FOXA2 GALNT6 TNIP3 TCN1 DEPTOR LAG3 CXCL8 SPRR3 SAA1 EDAR BCL2A1 PLA2G3 CALML3 SOCS3 RARRES1 UBD GCNT3 BICC1 USH1G TMEM63C BATF ST3GAL4 ADH6 AJAP1 CRNN LCN2 NPIPB9 FIGN PECAM1 IRX4 ABCC4 CCL2 HOXB2 ERLN CDC25B CSF3 SELL PIP KCNMA1 FMO3 LRRN1 KDR FAM3B SLC13A2 RET GATA3 PLAT NPAS1 EFNB2 MAL SERPINB13 TNFAIP2 PAPSS2 C1S DAPL1 GDF15 DDX25 BCL2L15 KRT13 SERPINA3 CCNI2 CAPN14 SAA2-SAA4 MTNR1A HOPX SLCO2A1 MIA PDE9A C4B C2CD4B CCL20 SLC4A4 TGM2 HSD11B2 POLR2J2 TRIM55 CAPN13 BPI SLC26A9 UMODL1 PRSS27 CHI3L1 HNMT ABI3BP SAA4 KCNE4 NOS2 CXCL5 PLPPR3 MSLN LURAP1 CYRIA ADAMTSL5 FBXL16 ICAM1 TMPRSS11E FOLR1 ECM1 SLC16A11 GLYATL2 LRP12 C6 GPR37 BHLHA15 ZNF853 RSPH10B FOXE1 SH2D1B SLC28A3 DAPK1 DNM1 TMEM45A SERPINA1 BMP6 CDKN2A MGLL MESP1 PLEKHH1 ENPP6 ZFP57 DDR2 TMEM139 SLC26A4 STATH SAA2 KCTD14 CSMD1 POU5F1 C2CD4A SERPINB3 SULT1A4 KRT78 ZMYND15 CA8 OTUD1 IL6 CXCL2 NGB PHACTR3 SLC5A1 C4A SERHL2 DMBT1 LDHD IL32 DNAJC12
Column: mmc5.xlsx-24h_-_CFpi_vs_CTLpi-ensembl_gene_id; mmc5.xlsx-24h_-_CFpi_vs_CTLpi-hgnc_symbol

Genes (12): SLIT2 FAM151B PILRB TGM2 CSTA KRT15 RARRES1 C4B CDKN2A C4A IL6 SLCO2A1
Column: mmc5.xlsx-24h_-_COPDpi_vs_CTLpi-ensembl_gene_id; mmc5.xlsx-24h_-_COPDpi_vs_CTLpi-hgnc_symbol

Paper: PMC11914195 (part 1 of 2)
